Paper: PMC4711381
Source: Rummagene, which extracts columns of genes from supplementary tables. Genes are given as human symbols even where the study used another organism, and not in the table's order.

Column: aids-30-395-s001.docx-6-Unnamed_0
Caption: Supplemental Digital Content
Genes (18): MMP10, TIMP1, IL6, TNF, CCL2, MMP3, CCL3, IL22, CXCL8, IL10, MMP2, MMP9, IL17A, CXCL10, MMP7, IL18, CCL4, C5

Column: aids-30-395.nxml--Mediator_pg_ml
Caption: Table **2**  Cerebrospinal fluid (CSF) and blood mediator concentrations in patients with tuberculous meningitis (TBM) and combined cryptococcal meningitis (CM) patientsCSFMedianG-CSFGM-CSFIFN-α2IL-12p40TNFIFN-γIL-1βIL-2IL-4IL-6IL-10IL-13IL-17AIL-21IL-22CXCL1–3CCL2CCL3CCL4CXCL8CXCL10MMP-1MMP-2MMP-3MMP-7MMP-9MMP-10MMP-12MMP-13TIMP-1TIMP-2IL-18C5aHNP 1–3LL-37Cathepsin GLipocalin-2S100A8/A9
Genes (23): IL4, MMP3, IL17A, MMP9, MMP10, TIMP1, CXCL10, CCL4, IL18, MMP13, IL22, MMP7, MMP2, IL10, IL2, IL6, CXCL8, IL13, MMP12, C5, CCL3, TNF, CCL2
